Paper: PMC4172873
Source: Rummagene, which extracts columns of genes from supplementary tables. Genes are given as human symbols even where the study used another organism, and not in the table's order.

Column: NP2014-360481.nxml--Cytokine
Genes (10): IL1B, CCL3, CXCL8, TNF, CXCL11, IL4, IL6, IL33, CCL2, CXCL10
